Paper: PMC13712724
Gene lists read by software from the paper's tables and supplementary files (Rummagene). Names were converted to human gene symbols, whatever the organism studied; row order is not kept.

Column: ppat.1014083.s007.xlsx-All-E_v_WT_sig_Genes_Up
Genes (7): NR4A2 SGK1 CCN1 HSPB1 SNAI1 CDKN2C G0S2

Column: ppat.1014083.s007.xlsx-All-A_sig_Genes_Down
Genes (28): QPRT NRGN VCL DBN1 CXADR GCNT1 HEY2 DTL ID1 CORO1A PTPRO TNFRSF21 KCNMB1 CTSC STING1 FYB1 TK1 LMO2 LPAR5 ACOT11 ADAMTS4 TUBA1A LPL BIN1 PCLAF ESYT1 MSR1 RAB6B

Column: ppat.1014083.s007.xlsx-All-C_sig_Genes_Down
Genes (23): DBN1 FYB1 NRGN CTSC CD1D SUCNR1 VCL ID1 KCNMB1 MAN1C1 CYSLTR1 ESYT1 CORO1A QPRT STING1 HEY2 BIN1 GFI1 LMO2 TBXA2R LPL GCNT1 ADAMTS4

Column: ppat.1014083.s008.xlsx-Sheet_1-Unique_identifier_for_interactor_B; ppat.1014083.s008.xlsx-Sheet_1-Aliases_for_B
Genes (37): DNAJB1 SERPINH1 HSPA6 MRPL18 HSPA4L SLBP HSPB1 IFIT2 IFIT1 DNAJA1 IER5 DNAJB4 C6orf120 DEDD2 CRYAB HSP90AA1 ISG15 FKBP4 HIKESHI SNAP23 PRRG4 DNAJA4 HSPD1 CCN1 IFIT3 CGAS BAG3 CACYBP ZFAND2A STAT1 HSPE1 SPATS2L MLKL HSPH1 CHORDC1 TNFSF14 FCGR2A
